Gene lists read by software from the paper's tables and supplementary files (Rummagene). Names were converted to human gene symbols, whatever the organism studied; row order is not kept.

Genes (12): CRIPTO3, CSNK2A3, DUX4, EIF5AL1, H2BC12L, HNRNPA1L3, LOC102724334, PGAM4, POU5F1B, RAMACL, SLC35G4, SLC35G5
Column: 41588_2026_2783_MOESM3_ESM.xlsx-Supplementary_Table_1-List_of_genes_that_are_absent_across_all_mammalian_species_except_humans

Paper: PMC13754592
